Source: Rummagene, which extracts columns of genes from supplementary tables. Genes are given as human symbols even where the study used another organism, and not in the table's order.

Genes (10): CUL1 IFNGR2 MAP3K1 NRAS PTK2B PTPRC STAT4 TRA TRB VAV2
Column: jitc-2019-000336.nxml--Gene-SNP_by_outcome

Paper: PMC7412613
